Paper: PMC9268746
Source: Rummagene, which extracts columns of genes from supplementary tables. Genes are given as human symbols even where the study used another organism, and not in the table's order.

Column: vdac082_suppl_supplementary_table_s5.xlsx-Log2_10_M-DSG1
Caption: in gene sets of about ~3500 genes for females and ~7000 genes for males (**Supplementary Table 5**)  Click here for additional data file
Genes (278): ABCC12, ACRV1, ACTL7A, ACTL7B, ACTL9, ACTRT2, ADAD1, ADAM18, ADAM2, ADAM29, ADAM30, ADIG, AKAP4, ANHX, ANKRD30B, ANKRD7, AQP5, ASB17, ASZ1, BANF2, BCL2L14, BOD1L2, BOLL, BPIFA3, BRDT, BTG4, C10orf120, C10orf53, C10orf62, C12orf42, C16orf78, C16orf82, C1orf185, C1orf94, C20orf141, C22orf42, C2orf78, C4orf17, C5orf47, C5orf52, CABS1, CALR3, CAPZA3, CBLL2, CBY2, CCDC172, CCDC185, CCDC197, CCDC42, CCDC63, CCDC70, CCDC83, CCER1, CCIN, CCT8L2, CDH9, CDRT15L2, CETN1, CFAP107, CFAP97D1, CHCT1, CIMIP4, CMTM2, COX7B2, COX8C, CRISP2, CSNK2A2IP, CST8, CST9L, CT83, CXCL8, CXorf66, CYLC1, CYLC2, DAW1, DAZ1, DAZL, DCAF4L2, DDX3Y, DDX53, DEFB119, DEFB123, DMRT1, DMRT3, DMRTB1, DMRTC2, DNAJB8, DNAJC5B, DPEP3, DUSP21, DYDC1, EIF1AY, ESX1, EXD1, FAM170A, FAM187B, FAM24A, FAM47B, FATE1, FKBP6, FMR1NB, FSCB, FTMT, GALNTL5, GAPDHS, GARIN1B, GARIN3, GARIN5B, GARIN6, GGTLC1, GK2, GOLGA6L2, GOLGA6L22, GOLGA6L6, GOLGA6L7, GSG1, GTSF1L, H2AP, HCN4, HDGFL1, HEMGN, HMGB4, HMGCS2, HORMAD1, HORMAD2, HSF5, IQCF2, IQCF3, IQCM, IRGC, IZUMO2, IZUMO3, KASH5, KCNU1, KDM5D, KIF2B, KRT72, KRTAP4-12, LDHC, LELP1, LRIT1, LRRC52, LYPD4, LYZL1, LYZL2, LYZL4, LYZL6, MAEL, MAGEA4, MAGEB4, MBD3L1, MGAT4D, MMP10, MPC1L, MROH5, MS4A5, MS4A6E, MUC19, NUPR2, ODF1, OPN5, OR10J1, PDCL2, PDHA2, PDILT, PFN3, PGBDF, PLCZ1, POM121L12, POTEC, PPP1R2C, PPP3R2, PRKACG, PRM1, PRM2, PRM3, PRPS1L1, PRR30, PRSS54, PRSS55, PRSS58, PSCA, RFX4, RGSL1, RNF151, ROPN1, ROPN1L, RPL10L, RPS4Y1, RSPH6A, SCP2D1, SHCBP1L, SIGLECL1, SLC1A6, SLC25A31, SLCO6A1, SMCP, SPACA1, SPACA4, SPACA7, SPAG6, SPAM1, SPANXB1, SPANXD, SPANXN3, SPANXN4, SPANXN5, SPATA16, SPATA19, SPATA3, SPATA31A1, SPATA31C1, SPATA31C2, SPATA31D1, SPATA31D3, SPATA31E1, SPATA31F3, SPATS1, SPEM2, SPINK2, SPMAP2, SPMIP9, SPO11, SPZ1, SSMEM1, SUN5, SYCE3, SYCP1, SYNGR4, TBATA, TBC1D21, TBL1Y, TBX22, TEKTL1, TERB2, TEX13A, TEX13D, TEX19, TEX35, TEX36, TEX38, TEX44, TEX47, TEX50, TEX51, TEX55, TIMD4, TLCD3B, TMCO2, TMCO5A, TMEM202, TMEM225, TMEM247, TMEM270, TNP1, TNP2, TPD52L3, TRIM42, TRIML1, TSGA10IP, TSGA13, TSPAN16, TTC29, TUBA3C, TXNDC2, TXNDC8, UBE2U, UBQLN3, UGT3A1, USP29, USP9Y, UTY, WDR87, ZCCHC13, ZFY, ZNF683, ZNRF4, ZPBP2

Column: vdac082_suppl_supplementary_table_s5.xlsx-Log2_5_F-IER3
Caption: in gene sets of about ~3500 genes for females and ~7000 genes for males (**Supplementary Table 5**)  Click here for additional data file
Genes (236): A2M, ACOT12, ADAMTS16, ADGRF5, ADH1B, ADRB3, ALPI, ALPL, AMPD1, APBB1IP, APCDD1, ASB2, B3GALT2, BANK1, BEX1, BOLL, BRINP1, BTG2, BTLA, C4BPB, CA10, CA7, CADM1, CADM3, CALML5, CARD16, CCBE1, CCDC190, CCDC54, CCL13, CCL18, CD36, CDH1, CELA3A, CEMIP, CHL1, CLCA1, CLDN11, CLDN5, CLSTN2, CMKLR1, COL11A1, COL15A1, COL21A1, COL5A3, COLEC10, CPA3, CPZ, CSN2, CSN3, CTLA4, CTSK, CX3CR1, CXCL1, CYP4F22, DAPP1, DCLK1, DEPTOR, DMBT1, DSG1, DTX4, ECEL1, EFEMP1, EFHD1, EPYC, ERAP2, ETV7, EYA1, FAM20A, FGF21, FGF23, FGFR2, FLG, FMO2, FOSB, FOXL2, FSTL4, GABRA5, GAS7, GBP1, GCNT4, GGT5, GIMAP2, GNAT1, GNLY, GPR78, GSTM1, H3Y1, HAND2, HAS1, HHATL, HLA-DMA, HLA-DQB2, HLA-DRA, HLA-DRB5, HLA-F, HRK, HSD17B14, HSD17B6, HTR1B, IFITM10, IGFBP1, IGFBP5, IL18, IL34, IRAG1, IRS1, IRS4, IRX1, JCHAIN, JPH2, KCNB1, KCND2, KCND3, KCNK10, KCNMB2, KDM4E, KLF15, KLHDC8A, KLHL4, KLK4, KRT31, KRT5, KRTAP1-5, KRTDAP, L1TD1, LALBA, LCNL1, LEUTX, LMOD1, LYPD6B, MAFA, MBD3L2, MBD3L3, MMP20, MMP28, MOG, MT1B, MXRA5, MYBPC2, MYL4, MYMX, MYOZ1, MZB1, NCOR2, NEU4, NEUROG2, NKAIN2, NPY2R, NR4A3, NRK, OPRPN, OR7D2, PCDHA11, PCDHA12, PCDHA7, PDE10A, PI15, PIEZO2, PKP2, PLCXD3, PLP1, POTEC, POU3F3, PPARGC1B, PPP1R11, PPP1R2C, PPP1R3A, PPP1R42, PRAMEF1, PRAMEF14, PRAMEF20, PSMA8, QPRT, RAMP1, RANBP3L, RARRES1, RARRES2, RCAN2, RFPL2, RFPL4AL1, RGR, RNF128, RPS9, RSPO3, RTP4, SBK2, SBSN, SCN1A, SCRT2, SECTM1, SERPINA3, SERTM2, SFRP5, SLC12A1, SLC34A2, SLC35G3, SLC38A3, SLC6A19, SLCO4C1, SOWAHD, SPIB, SPRR2F, ST8SIA4, STEAP4, STON2, SUSD2, SYT8, TAT, TCF19, TFPI2, THSD7B, TLR3, TM4SF20, TMEM119, TMEM130, TMEM213, TMEM229B, TMEM255A, TNFRSF11B, TNFSF18, TNNI2, TNNT2, TREM2, TRHDE, TRIM43, TRIM43B, TRIM71, VCAM1, VTN, VWC2, WFIKKN2, ZBP1, ZDHHC22, ZG16, ZSCAN4

Column: vdac082_suppl_supplementary_table_s5.xlsx-Log2_2_5_F-IER3
Caption: in gene sets of about ~3500 genes for females and ~7000 genes for males (**Supplementary Table 5**)  Click here for additional data file
Genes (1889): A2M, AADAC, AASS, ABAT, ABCA10, ABCA13, ABCA6, ABCA9, ABCB5, ABCC6, ABCC9, ABCG1, ABI3BP, ACHE, ACKR4, ACOT12, ACSBG1, ACSM3, ACSS1, ACTA1, ACTA2, ACTBL2, ACTG2, ACVR1C, ACY3, ADAM12, ADAMTS1, ADAMTS12, ADAMTS14, ADAMTS16, ADAMTS18, ADAMTS4, ADAMTS5, ADAMTSL4, ADCY2, ADCY7, ADGRA2, ADGRF5, ADGRG1, ADGRG3, ADGRG4, ADGRG5, ADGRG7, ADGRL2, ADH1B, ADHFE1, ADM, ADORA1, ADRA1B, ADRB3, ADTRP, AFAP1L2, AFF2, AFF3, AGBL1, AGR2, AGR3, AGT, AGXT, AHNAK, AJAP1, AKAP6, AKR1B10, AKR1B15, ALAS2, ALCAM, ALDH1A3, ALDH3A1, ALPI, ALPK2, ALPL, AMER1, AMN, AMOT, AMPD1, AMPH, AMY1A, AMY2B, ANGPTL1, ANGPTL2, ANGPTL5, ANGPTL8, ANK1, ANK3, ANKRD1, ANKRD2, ANKRD30B, ANKRD65, ANO9, ANOS1, ANTXR1, ANTXR2, ANTXRL, ANXA1, ANXA3, ANXA8, ANXA8L1, AOC1, AP1M2, AP3B2, APBB1IP, APCDD1, APCDD1L, APOBEC2, APOD, APOE, APOL1, APOL2, APOL4, APOL5, APOL6, AQP5, AR, ARG2, ARHGAP27, ARHGAP31, ARHGAP6, ARHGAP9, ARHGEF26, ARHGEF28, ARL17B, ARMC9, ARMCX1, ARMCX2, ARMCX4, ARNT2, ARRDC3, ARSJ, ARSL, ARVCF, ARX, ASB2, ASB5, ASCL1, ASIP, ASPA, ASPG, ASPN, ATN1, ATP10D, ATP13A4, ATP13A5, ATP2B3, ATP6V0A4, ATP6V1B1, ATP8A1, ATP8B1, AVP, AVPR1A, AZGP1, B3GALT2, B3GALT5, B3GNT3, B3GNT6, B3GNT7, B4GALNT4, BAALC, BACE2, BACH2, BANK1, BARX1, BASP1, BCL2, BCL2L11, BCL2L15, BCO2, BDH1, BEST2, BEST3, BEX1, BEX2, BICD1, BICDL2, BIN1, BLVRB, BMF, BMP3, BMP4, BOC, BOLL, BRINP1, BST2, BTG2, BTLA, BTN3A1, BTN3A2, BTN3A3, BTNL3, BTNL8, C11orf86, C11orf96, C12orf75, C1QL2, C1QTNF1, C1QTNF3, C1QTNF7, C1R, C1RL, C1S, C1orf105, C1orf167, C1orf198, C1orf21, C1orf210, C3, C3orf85, C4B, C4BPB, C4orf17, C7, C8orf34, CA1, CA10, CA11, CA7, CABLES1, CACHD1, CACNA1G, CACNA2D1, CACNB2, CACNB3, CACNG1, CADM1, CADM3, CADPS2, CALCA, CALCRL, CALD1, CALML3, CALML5, CALML6, CAMK1G, CAMK2A, CAMK2N1, CAMP, CAND2, CAPN1, CAPN11, CAPN13, CAPSL, CARD16, CASP1, CASP12, CASP14, CASP4, CASS4, CAVIN1, CAVIN2, CBFA2T3, CBLC, CBS, CCBE1, CCDC102B, CCDC144A, CCDC190, CCDC194, CCDC54, CCDC69, CCDC81, CCL11, CCL13, CCL17, CCL18, CCL19, CCL2, CCL20, CCL26, CCL28, CCL4, CCL4L2, CCN4, CCN6, CCNA1, CCNO, CD14, CD200, CD22, CD226, CD24, CD300LB, CD36, CD6, CD70, CD74, CD79A, CD80, CD82, CDC42BPG, CDH1, CDH11, CDH16, CDH17, CDH18, CDH3, CDH8, CDHR1, CDHR2, CDHR5, CDK18, CDKL1, CDKL2, CDKN1C, CDKN2B, CDON, CDX1, CDX2, CEACAM16, CEACAM7, CEBPB, CEBPD, CELA3A, CEMIP, CES1, CES3, CFH, CFHR1, CFHR3, CFI, CFTR, CGNL1, CH25H, CHAC1, CHADL, CHCHD10, CHD5, CHI3L1, CHI3L2, CHIT1, CHL1, CHN1, CHP2, CHRD, CHRM3, CHRNA1, CHRND, CHRNG, CHST1, CHST13, CHST15, CHST5, CHST7, CIDEA, CILP2, CIMAP3, CITED2, CLCA1, CLCA2, CLCNKB, CLDN1, CLDN11, CLDN16, CLDN3, CLDN4, CLDN5, CLDN6, CLDN8, CLEC2B, CLIC2, CLIC6, CLRN3, CLSTN2, CMBL, CMKLR1, CMTM8, CMYA5, CNN2, CNRIP1, CNTNAP2, COBL, COBLL1, COL10A1, COL11A1, COL12A1, COL14A1, COL15A1, COL18A1, COL1A1, COL21A1, COL22A1, COL24A1, COL26A1, COL2A1, COL4A3, COL4A4, COL4A6, COL5A1, COL5A3, COL6A1, COL6A2, COL6A3, COL6A5, COL6A6, COL8A1, COL8A2, COLEC10, COLEC11, COLEC12, CORIN, CORO2B, COXFA4L3, CPA1, CPA3, CPB1, CPED1, CPQ, CPXM1, CPZ, CRABP1, CRACR2B, CRB2, CREB3L3, CRIPTO, CRISPLD1, CRTAC1, CRTAM, CRYBA4, CRYGD, CSF1, CSF2RB, CSF3, CSGALNACT1, CSN2, CSN3, CSPG4, CSRP1, CSTA, CTH, CTLA4, CTPS2, CTRC, CTSK, CX3CR1, CXCL1, CXCL11, CXCL12, CXCL13, CXCL2, CXCL3, CXCL6, CXCL8, CXCR4, CYB5A, CYBRD1, CYGB, CYP1B1, CYP24A1, CYP26A1, CYP2A6, CYP2A7, CYP2B6, CYP2C18, CYP39A1, CYP4F2, CYP4F22, CYP4F3, CYRIA, CYS1, CYTIP, CYTL1, DAAM2, DACH2, DAO, DAPK1, DAPP1, DCDC2, DCHS2, DCLK1, DCN, DDIT4, DDO, DDR2, DDX43, DEFA3, DENND2A, DEPP1, DEPTOR, DERL3, DES, DEUP1, DGAT2, DGKB, DHCR24, DHCR7, DHRS7, DIO2, DIO3, DIRAS2, DIRAS3, DLG3, DLK1, DMBT1, DMD, DMKN, DMRT1, DMRTA1, DNAH10, DNAJA4, DNAJC22, DOCK10, DOCK4, DOK6, DPP4, DPYD, DRAM1, DRGX, DSC3, DSG1, DSG3, DTX4, DUSP1, DYSF, DZIP1L, EBF4, ECEL1, ECM2, EDIL3, EDN2, EDN3, EDNRA, EDNRB, EEF1A1, EEPD1, EFEMP1, EFHD1, EFNA1, EFNA2, EFNB2, EFS, EGF, EGFL6, EGFLAM, EGR1, EHD2, EIF2S3, EIF3L, ELF3, ELOVL2, ELOVL7, EMILIN1, EMILIN3, EMP2, EMX1, EMX2, EN2, ENO3, ENPP2, ENPP5, ENTPD2, ENTPD8, ENTREP1, EPAS1, EPCAM, EPCIP, EPGN, EPHA3, EPHB3, EPHB6, EPHX1, EPN3, EPS8L3, EPSTI1, EPYC, ERAP2, ERBB3, ERG, ERRFI1, ESM1, ESRP1, ETS2, ETV3L, ETV7, EVI2A, EVI2B, EXOC3L4, EXTL1, EYA1, EYA4, FABP1, FABP2, FADS2, FAM117A, FAM13C, FAM169A, FAM171A2, FAM171B, FAM178B, FAM180A, FAM184A, FAM184B, FAM20A, FAM3D, FAM86B2, FAM89A, FAS, FBLIM1, FBLN1, FBN3, FBXL22, FBXO17, FBXO32, FCGBP, FCRL2, FCRL5, FER1L6, FERMT1, FEZF2, FFAR1, FGF10, FGF20, FGF21, FGF23, FGF7, FGFR2, FGFR3, FHAD1, FHIP1A, FHL2, FIBIN, FILIP1, FITM1, FJX1, FLG, FLT1, FMO2, FMO3, FMOD, FN1, FNDC5, FNIP2, FOLR1, FOLR3, FOS, FOSB, FOSL2, FOXB1, FOXG1, FOXI3, FOXL2, FOXL2NB, FOXO1, FOXO6, FOXP2, FOXS1, FRAS1, FRK, FRMD4B, FRMD5, FRY, FRZB, FSTL4, FUT3, FUT6, FUT9, FXYD1, FYCO1, FZD1, FZD10, FZD5, FZD7, FZD9, G0S2, G6PC1, GABRA5, GABRP, GABRQ, GADD45G, GADL1, GALNT10, GALNT16, GALNT17, GALNT3, GAS1, GAS6, GAS7, GASK1B, GATA6, GATM, GBA3, GBGT1, GBP1, GBP2, GBP3, GBP4, GCG, GCNT3, GCNT4, GDA, GDF15, GDF5, GDPD1, GDPD2, GDPD4, GEM, GGT5, GGT6, GGTLC2, GIMAP2, GJB1, GJD4, GLI3, GLOD5, GMNC, GMPR, GNAT1, GNG11, GNG4, GNLY, GOLGA7B, GOLGA8M, GP5, GPA33, GPAM, GPC3, GPC4, GPM6A, GPR15LG, GPR173, GPR20, GPR25, GPR78, GPR88, GPRASP1, GPRC5A, GPRC5C, GPRC5D, GPX2, GPX8, GRAMD2B, GRAP2, GREB1, GREM1, GREM2, GREP1, GRIA3, GRK5, GRP, GSTA2, GSTM1, GSTM2, GSTM5, GSTP1, GUCA2A, GUCA2B, GUCY1A1, GYG2, GYPC, H2BC18, H2BC9, H3Y1, HAAO, HACD1, HAND2, HAS1, HBB, HBEGF, HDAC9, HEPACAM2, HEPH, HES1, HEYL, HFE, HGD, HGF, HHATL, HHLA2, HIF3A, HILPDA, HIVEP2, HJURP, HJV, HLA-DMA, HLA-DQB2, HLA-DRA, HLA-DRB5, HLA-F, HLF, HMCN1, HMGCS1, HNF1B, HNF4A, HNF4G, HNMT, HNRNPA1, HNRNPA1L3, HOPX, HOXA11, HOXA13, HOXA2, HOXA3, HOXB4, HOXB9, HOXC13, HOXC6, HOXD1, HOXD4, HPCAL4, HR, HRK, HS3ST1, HS3ST3A1, HS3ST3B1, HS6ST2, HSBP1L1, HSD11B1, HSD11B2, HSD17B11, HSD17B14, HSD17B6, HSD3B1, HSPB1, HSPB6, HSPH1, HTR1B, HTRA1, HTRA3, HUNK, ICOSLG, ID2, ID3, IDI2, IDO1, IDS, IER2, IFIH1, IFIT1, IFITM1, IFITM10, IFNK, IGDCC4, IGF1, IGFBP1, IGFBP2, IGFBP3, IGFBP4, IGFBP5, IGFBP6, IGFLR1, IGL, IGLL5, IGSF10, IHH, IL16, IL17C, IL18, IL1B, IL1R2, IL2, IL22, IL22RA1, IL26, IL34, IL37, IL6, ILDR1, ILDR2, IMPDH2, INHBE, INMT, INSL5, INSR, INSYN2B, IQGAP2, IRAG1, IRF6, IRS1, IRS4, IRX1, IRX2, ISLR, ISM2, ISX, ITGA10, ITGA11, ITGA3, ITGA5, ITGA7, ITGA8, ITGB2, ITGB6, ITIH3, ITIH5, ITM2A, ITPKB, ITPRID1, JAG1, JCAD, JCHAIN, JPH2, JPH4, JUN, JUNB, KANK2, KAT2B, KCNA1, KCNA5, KCNB1, KCNC2, KCND2, KCND3, KCNE3, KCNE4, KCNH1, KCNJ11, KCNJ15, KCNJ6, KCNJ8, KCNK10, KCNK15, KCNK17, KCNK2, KCNK3, KCNK5, KCNMB1, KCNMB2, KCNQ4, KCNT2, KCP, KCTD4, KDF1, KDM4E, KIAA0040, KIAA1217, KIAA1549, KIF12, KIF26B, KIF6, KIRREL1, KIT, KLB, KLF15, KLF2, KLF3, KLF9, KLHDC7A, KLHDC8A, KLHL31, KLHL4, KLK4, KRT15, KRT19, KRT20, KRT31, KRT40, KRT5, KRT72, KRT73, KRT81, KRTAP1-5, KRTDAP, L1TD1, LAD1, LALBA, LAMA1, LAMA2, LAMB1, LAMP5, LBH, LBP, LCN2, LCNL1, LDHD, LDLR, LDLRAD4, LEF1, LEFTY2, LEP, LEPR, LEUTX, LGALS14, LGALS4, LGI1, LHFPL4, LIF, LIMA1, LIPG, LIPH, LIPN, LITAF, LMCD1, LMO3, LMOD1, LMTK1, LOC102724197, LOC102724971, LONRF2, LPAR4, LPL, LPO, LRATD1, LRATD2, LRG1, LRIT2, LRP1, LRP3, LRRC17, LRRC19, LRRC2, LRRK2, LRRN2, LRRN3, LRRN4CL, LRRTM1, LSAMP, LTBP2, LTBP3, LTF, LUM, LURAP1L, LXN, LYPD3, LYPD6B, LYPD8, LYVE1, MACROD2, MAFA, MAFF, MAG, MAGED4, MAGED4B, MAGEE1, MAGEE2, MAMDC2, MAN1C1, MAOA, MAOB, MAP1LC3C, MAP3K20, MAP3K5, MAP3K7CL, MARCO, MARVELD1, MARVELD2, MARVELD3, MATN2, MBD3L2, MBD3L3, MBOAT1, MBP, MCAM, MCC, MCHR1, MCIDAS, MCOLN3, MCTP1, MDFIC, MDK, MEIS1, MEIS2, MELK, MEP1A, MEP1B, MERTK, MEX3A, MFAP4, MFRP, MGARP, MGP, MICOS10-NBL1, MIMS2, MITF, MKRN3, MKX, MLC1, MLPH, MMP11, MMP13, MMP14, MMP15, MMP19, MMP2, MMP20, MMP28, MMP8, MN1, MOB3B, MOCOS, MOG, MOGAT2, MOGAT3, MRAP2, MRI1, MS4A12, MS4A8, MSMO1, MSR1, MT-ATP6, MT-CO1, MT-CO2, MT-CO3, MT-CYB, MT-ND5, MT1A, MT1B, MT1E, MT1G, MTUS1, MUC12, MUC13, MUC17, MUC2, MUC21, MUC4, MUC6, MX2, MXRA5, MYBL2, MYBPC1, MYBPC2, MYBPHL, MYC, MYCN, MYEOV, MYH11, MYH3, MYL10, MYL2, MYL4, MYL6B, MYL9, MYMX, MYO15B, MYO1D, MYO5C, MYOF, MYOG, MYOM1, MYOZ1, MYOZ2, MYT1L, MZB1, N4BP2L1, N4BP3, NAT2, NBL1, NCALD, NCAM1, NCOR2, NDP, NDRG2, NEK2, NEU4, NEUROD1, NEUROG2, NFASC, NFKBIA, NFKBID, NFKBIL1, NFKBIZ, NGF, NHEJ1, NHERF4, NHSL2, NID1, NID2, NKAIN2, NKX2-8, NKX3-1, NKX3-2, NKX6-2, NLGN2, NLGN4X, NLRC5, NME9, NNMT, NOD1, NOL4, NOP53, NOS2, NPSR1, NPY2R, NPY4R2, NR1H3, NR1H4, NR2F1, NR2F2, NR3C2, NR4A1, NR4A2, NR4A3, NRK, NRN1, NRP2, NRROS, NRXN3, NTF3, NTRK2, NTRK3, NTSR2, NXPE4, NXPH2, NXPH3, NYNRIN, OAF, OAS2, OCLN, OGN, OIT3, OLFM4, OLFML1, OLFML2A, OLFML2B, OLFML3, OLR1, OMD, OPRD1, OPRPN, OR52K1, OR5K1, OR7C1, OR7D2, ORM1, OSBPL7, OSTN, OTOF, OTX1, OVCH2, OVOL2, OXER1, OXTR, P2RX1, P2RX6, P2RX7, P2RY1, P3H3, PAGR1, PAK3, PAM, PAMR1, PAPSS2, PARD3B, PARP14, PARP15, PAX5, PBX1, PBX3, PCDH11X, PCDH19, PCDH8, PCDHA11, PCDHA12, PCDHA7, PCDHGB6, PCDHGC3, PCK1, PDE10A, PDE1A, PDE1B, PDE3A, PDE5A, PDE7B, PDE9A, PDGFD, PDGFRA, PDGFRB, PDGFRL, PDK4, PDLIM1, PDPN, PDZK1IP1, PDZRN3, PECAM1, PEG3, PF4V1, PGAP1, PGAP4, PGR, PHACTR3, PHGR1, PHLDA1, PHOSPHO1, PI15, PID1, PIEZO2, PIGR, PIK3R1, PIPOX, PIR, PITX2, PKD1L1, PKD1L2, PKHD1L1, PKIB, PKP2, PLA1A, PLA2G12B, PLA2G2A, PLA2G5, PLA2R1, PLAAT2, PLAAT3, PLAAT4, PLAC8, PLCH1, PLCXD3, PLEK2, PLEKHG6, PLIN1, PLIN4, PLIN5, PLK2, PLP1, PLPP4, PLPPR1, PLPPR4, PLS1, PLSCR4, PLXDC1, PLXDC2, PLXNA2, PNMA6A, PNMA8A, PNMT, PNOC, PNPLA5, PODN, POGLUT3, POSTN, POTEC, POU2AF1, POU3F3, POU3F4, POU5F1B, POU6F1, PPARGC1B, PPFIA2, PPFIBP1, PPFIBP2, PPM1H, PPP1R11, PPP1R14C, PPP1R14D, PPP1R2C, PPP1R3A, PPP1R42, PRAMEF1, PRAMEF14, PRAMEF20, PRDX2, PRELP, PRKAG3, PRKCQ, PRKG1, PRLR, PROB1, PRR15, PRR15L, PRRG3, PRRT2, PRSS35, PRSS50, PRSS56, PRSS8, PRTFDC1, PRUNE2, PRXL2A, PSG1, PSG4, PSMA8, PTCHD1, PTCHD4, PTGDS, PTGFR, PTGIS, PTMS, PTPRD, PTPRK, PTPRN, PTPRQ, PTX3, PURG, PWWP3B, PYCARD, PYY, QPRT, QRFPR, RAB27B, RAB29, RAB34, RAB3A, RAB7B, RACK1, RAI2, RAMP1, RANBP17, RANBP3L, RAPGEF3, RARB, RARRES1, RARRES2, RASAL1, RASEF, RASGRF2, RASGRP3, RASL10A, RASL10B, RASL11B, RASSF3, RASSF4, RASSF6, RBBP8NL, RBM20, RBP1, RBPMS2, RCAN2, REG4, REN, RENBP, RERGL, RETN, RETNLB, RFLNA, RFPL2, RFPL4AL1, RGCC, RGMA, RGR, RGS1, RGS16, RGS2, RGS4, RGS6, RHBDF1, RHBG, RHOB, RHOV, RHOXF1, RIMS1, RIMS3, RIMS4, RNASE4, RNASE7, RND2, RNF122, RNF128, RNF144B, RNF150, RNF180, ROBO3, ROR1, RORB, RORC, ROS1, RPL10, RPL10A, RPL11, RPL12, RPL13A, RPL14, RPL18, RPL18A, RPL21, RPL22, RPL23, RPL23A, RPL24, RPL27A, RPL31, RPL34, RPL36, RPL37, RPL39, RPL3L, RPL4, RPL41, RPL5, RPL6, RPL7, RPL8, RPL9, RPLP0, RPLP1, RPRM, RPS11, RPS12, RPS13, RPS14, RPS16, RPS2, RPS23, RPS24, RPS27, RPS27A, RPS3, RPS3A, RPS4X, RPS5, RPS8, RPS9, RRAD, RSPO1, RSPO3, RTN4R, RTP4, RUBCNL, S100A8, S100B, S100P, SAA1, SAA2, SACK1B, SACK1E, SAGE1, SALL1, SALL2, SAMD12, SAMD9, SBK2, SBK3, SBSN, SCARA5, SCARF2, SCD, SCG2, SCG5, SCGB3A1, SCIN, SCN1A, SCN4A, SCN7A, SCRG1, SCRT2, SCUBE3, SCX, SDC2, SEC14L5, SECTM1, SELE, SELENBP1, SELENOP, SEMA3G, SEMA6B, SEMA6D, SERPINA3, SERPINB10, SERPINB2, SERPINB9, SERPINE1, SERPING1, SERTAD4, SERTM1, SERTM2, SEZ6L, SFRP4, SFRP5, SFTPA1, SGCD, SGK1, SH2D1B, SH2D4A, SH2D5, SH3PXD2A, SH3RF2, SHC2, SHD, SHH, SHOX, SHROOM2, SHROOM3, SI, SIGLEC11, SIGLEC12, SIGLEC16, SIK1, SLAIN1, SLC12A1, SLC13A2, SLC14A1, SLC15A1, SLC16A10, SLC16A2, SLC16A7, SLC17A4, SLC1A3, SLC1A7, SLC22A3, SLC23A3, SLC24A3, SLC25A6, SLC27A2, SLC29A1, SLC2A12, SLC2A3, SLC30A10, SLC30A2, SLC34A2, SLC35F3, SLC35G3, SLC37A1, SLC38A1, SLC38A2, SLC38A3, SLC38A5, SLC39A8, SLC40A1, SLC43A1, SLC4A3, SLC5A1, SLC5A7, SLC6A11, SLC6A19, SLC6A4, SLC6A6, SLC7A10, SLC7A14, SLC7A2, SLC7A3, SLC9A9, SLCO1A2, SLCO4C1, SLFN11, SLFN14, SLIT3, SLITRK4, SMIM22, SMIM24, SMIM33, SMIM5, SMPDL3A, SMYD1, SNAI2, SNCA, SNCG, SNX33, SOCS3, SORCS2, SORT1, SOWAHD, SOX8, SPATA13, SPHKAP, SPIB, SPINK4, SPINK8, SPOCD1, SPOCK3, SPON1, SPON2, SPP1, SPRR2F, SPSB4, SPTA1, SRPK3, SRPX2, SSH3, SST, SSTR1, ST6GAL1, ST6GAL2, ST6GALNAC1, ST6GALNAC2, ST6GALNAC5, ST8SIA1, ST8SIA2, ST8SIA4, STAC3, STAR, STARD10, STARD5, STAT1, STAT4, STC1, STEAP2, STEAP4, STON1, STON2, STOX2, STRA6, SUGCT, SULF2, SULT1C4, SUSD2, SUSD4, SVEP1, SVIL, SYCP2L, SYNPO2, SYNPO2L, SYPL2, SYT1, SYT12, SYT14, SYT3, SYT8, SYTL4, TAGLN, TAMALIN, TANC1, TAT, TBC1D10C, TBC1D4, TBX3, TCAP, TCEA3, TCEAL1, TCEAL4, TCEAL7, TCEAL9, TCF19, TCF21, TCF23, TCIM, TCIRG1, TCN1, TDRD6, TEAD4, TENM4, TENT5A, TENT5C, TERT, TESPA1, TEX19, TFCP2L1, TFF1, TFF2, TFPI2, TFRC, TGFB1I1, TGFBR3, TGM2, THBS1, THBS2, THRSP, THSD7B, TINAG, TINAGL1, TJP3, TLCD2, TLCD3B, TLL2, TLR1, TLR3, TLR5, TM4SF20, TM4SF4, TM4SF5, TMC4, TMEM100, TMEM119, TMEM125, TMEM130, TMEM150C, TMEM164, TMEM171, TMEM176A, TMEM176B, TMEM178B, TMEM200A, TMEM213, TMEM221, TMEM229B, TMEM235, TMEM255A, TMEM255B, TMEM26, TMEM35A, TMEM37, TMEM51, TMEM72, TMEM82, TMEM86A, TMEM98, TMIGD1, TMIGD2, TMOD1, TMPRSS2, TMPRSS4, TMSB15B, TMT1B, TNFAIP2, TNFAIP3, TNFRSF11B, TNFRSF13C, TNFRSF17, TNFRSF18, TNFRSF9, TNFSF10, TNFSF12, TNFSF15, TNFSF18, TNIK, TNIP3, TNMD, TNNC2, TNNI2, TNNT1, TNNT2, TNS2, TNS3, TOR4A, TOX2, TP53AIP1, TP63, TPD52L1, TPRG1, TPT1, TREM2, TRHDE, TRIM2, TRIM31, TRIM43, TRIM43B, TRIM7, TRIM71, TRMT9B, TRO, TRPC4, TRPM1, TRPM3, TRPM5, TSC22D3, TSHZ2, TSHZ3, TSPAN1, TSPAN11, TSPAN18, TSPAN8, TSPAN9, TSPOAP1, TST, TWIST2, TXLNB, UBA7, UCMA, UGT2A3, UGT2B17, UGT2B4, ULBP1, UNC5C, UPK3A, URAD, USP2, USP43, USP53, UTS2B, UTS2R, VASH2, VCAM1, VDR, VEGFD, VIL1, VIM, VIPR1, VIT, VLDLR, VSIG10L2, VSNL1, VSTM4, VTN, VWC2, VWCE, VXN, WFDC1, WFIKKN2, WNK4, WNT4, WNT6, WSCD2, WT1, XAF1, XDH, XIRP1, XPNPEP2, ZBP1, ZBTB16, ZBTB7C, ZC3H12B, ZC4H2, ZCCHC18, ZDHHC22, ZFP36, ZFP36L1, ZFP36L2, ZFPM2, ZG16, ZG16B, ZHX2, ZMIZ1, ZMYND15, ZNF208, ZNF467, ZNF469, ZNF503, ZNF608, ZNF703, ZNF704, ZNF711, ZNF836, ZSCAN31, ZSCAN4
